Gene lists read by software from the paper's tables and supplementary files (Rummagene). Names were converted to human gene symbols, whatever the organism studied; row order is not kept.

Genes (6): AMDHD1, CYP24A1, CYP2R1, DHCR7, GC, SEC23A
Column: bmjnph-2021-000255.nxml--Loci
Caption: for instrument strength of F-statistic >10 across the range of COVID-19 outcome sample sizes (**table 2**)  Characteristics of vitamin D instruments and association with measured vitamin D status in UK Biobank (n=401 460)N=10 000Instrument AGCCYP2R1DHCR7CYP24A1Instrument BSEC23AAMDHD1Instrument C*

Paper: PMC8098235
